Paper: PMC9313526 (part 7 of 7)
Gene lists read by software from the paper's tables and supplementary files (Rummagene). Names were converted to human gene symbols, whatever the organism studied; row order is not kept.

Column: elife-68035-supp1.xlsx-H9-derived_amnion-gene_symbol_1
Genes (1246): MAGEB3 BEND7 HAS2 ARHGEF26 NOL4L PDX1 CLEC2D CCDC62 EID2B SLC6A2 MS4A4E KCNJ13 HOXD9 PPARGC1A SYDE2 PRKN FER ABHD16B MSX2 FOXF2 ADRA1B TNFSF8 TMEM31 BLOC1S6 OSTN PIR MDFIC ZNF433 AZIN2 ZNF518B NALF1 DLC1 TMPRSS11E AMOT HOXC6 SENP7 PRR29 PDE8A GDPD3 KIAA0232 HOXB6 UNC45B SNTG1 HOXC13 PLCXD3 TMEM255A PHOX2A CYP19A1 RAB31 PGBD3 DOK4 KIF26B HAPLN1 USP50 MIGA1 OTOA SLC4A7 ACADL SMIM11 IKZF1 PPIAL4G FAM169A PLXDC1 PKP2 CFAP70 RHEX HOXC5 TRIML1 ALDH1L1 XKR9 ASXL3 AMOTL1 CD163 SPDYA PLAC8L1 F5 DOCK9 EPAS1 SLC4A5 SPTSSB GPR157 PDIK1L PCDHGB1 NTF4 PSKH2 PGLYRP4 SCML1 PCDHB9 GSTA2 ARSD IL21R ZNF804A N4BP2 C11orf21 PLB1 DOK6 PROS1 BCL2L2-PABPN1 TMEM144 RIMS2 UFL1 TDO2 UGT2B7 NEDD8-MDP1 TLR5 JHY TMEM82 ELMO1 POU6F2 IL17D LHFPL6 YAF2 E2F8 PCDHA1 CYP3A4 ADGRG1 CIDEC ACSS2 MECOM WDR17 ZFP82 LPA CCDC3 NAP1L3 MXI1 MGAT3 KANK1 GABRA4 SPNS2 TMF1 HTRA1 ZNF883 PYGO1 TAB3 ZFP62 FCGR1A NRIP1 SMIM17 EPHB3 NRXN3 GATA3 PCDHB8 DMRT2 ZFHX3 DICER1 ALOX15B WDR5B TBC1D3K MT1M OVGP1 TMEM47 HOXA11 GTF2A1L THPO CEP290 C1QTNF3 KRTAP9-6 PDZD2 IGDCC3 VSIG2 DNAI3 ANGPTL3 LIG4 RALYL TFAP2A NUP62CL FSD2 RHOXF1 GUCY1B1 HCAR2 CBR4 MYLK3 MICA RCSD1 GOLGA8H CARF SLC5A12 CD1D SLK PPP1R1C KCNK13 ARHGAP32 HTR1E GOLGA8B ST8SIA6 C6orf163 CCDC170 CCL3 CENPE FOXF1 TCHP STON2 MT1F ODF2L CTSO CGB5 ZNF563 MARCHF1 ZNF799 HINT3 IGF1 PCDH11X LRRC63 C1orf105 MFAP3L CHRNG LIPI PHKG1 BBOF1 NKX2-6 RAB27A FAM227B TMEM150C ID4 SLC3A1 CPNE8 TNIP3 IMPG2 CDC50B OR2A1 NPBWR1 GABRR2 SOSTDC1 ANKRD62 DLX6 HOXB8 POTEF CRIPTO3 TIGD6 SLITRK1 ZNF514 CLEC2A AJAP1 DGKK COL6A5 GLRA3 TMEM212 PIEZO2 PRKX FSIP2 KDR USP18 KNG1 CA12 THRB CFC1 CFHR3 MUC15 ZNF224 HOGA1 DUSP19 SAMD11 ZNF436 NBPF11 CFAP54 GPRIN3 C11orf71 ALDH3B2 OR52N2 ZFP42 WT1 URAD ZNF682 MAF SLFN13 CFAP43 ANKRD55 GTF2H2C_2 USP3 EPB41L3 ZNF726 UBE2J1 JAK2 PRSS12 HPGD KCNK2 PLA2G5 DHFR CRYGN LHFPL1 RHOBTB3 KRTAP21-1 NANOS3 GOLGA6D CEP126 MID2 CEACAM5 ZSCAN1 ZNF587 HNMT KCTD18 RESF1 FLRT2 TAS2R20 MGAT4A ASB11 CTNNA3 HLA-DQA2 MANEA DDI2 RAB9B ATP1A4 GLUD2 UBE2NL IGIP AFAP1L2 TOMM20L CEP85L KLRF2 SLC12A3 FUT9 STYK1 PABPC1L2B ZC3H6 ZNF681 SP6 COMMD3-BMI1 CAMK1G KAZALD1 ANO5 HMGCS1 NECTIN4 SLCO2A1 CCDC178 LACC1 RTL5 ZNF750 TAS2R14 GOLGA8N ZNF280B EYA1 TUBE1 SLC9A9 PSTPIP2 CDNF PAK3 ZNF763 DUSP6 ANKRD12 LYPD6B RAD51AP2 GXYLT1 SUMO4 IBTK SLA2 BRD10 HOXA13 TRPM7 SDR9C7 RPS6KA6 MYCT1 RUBCNL WNT8A LYZL4 PCDH17 ZAP70 BTBD7 RARB BTNL8 SH2D4A RNF152 GPR62 RIPPLY3 POPDC2 RGPD4 CORT PLGLB2 RNF43 SAMD8 KRT222 VN1R1 FCGR2A UBXN4 SYTL5 ARL5C NUDT4 RBM44 CEBPA TBX20 LRRIQ1 TPD52L1 TTC32 EYS IQCE OTOR ANKS4B NEK5 FOXN4 FXYD4 PTCHD1 ZNF354A TYR ZNF285 ZNF23 CSF3R NLRP14 FFAR4 NUTM2E RBBP8NL PABPC5 LURAP1L SERTM2 PROK1 ADAM2 FUT8 SYNM FBN2 SYNPO2 TRIM68 PSD4 OLR1 GALNT4 ATAD5 ERRFI1 SLC40A1 PCDHA3 TLCD2 CACNG1 PLGLB1 TMTC2 CCDC191 GAB2 SLC6A13 HOXA9 SLIT2 CDH10 BSND CCP110 CRH SIK1 C5 KCNMB3 CLIC5 CATSPERH PI4K2B DDHD2 TLR6 ROCK2 DMXL2 CHST1 FZD1 SLC25A41 CLVS1 WBP2NL SPRY4 CAGE1 GSTA1 ZNF443 ZNF280A PRLR ZNF770 HTR1B ZNF92 PPEF1 GATA5 MT1E PPARG SPATA16 PCDHA6 HOOK3 GRM8 RGPD6 ADAMTS9 ADAM18 ATP1B4 TRIP11 CCDC92 CA13 LYG1 SPMIP4 GK5 UGT2B17 HOXA7 CFAP221 TMEM132E P2RY6 TRPV6 POLI SPCS3 SRGAP2B CGN CNTD1 MBNL2 CCDC14 ATP12A HMX1 CEMP1 FIGN FAM3C SP140L KIAA1210 ZFYVE16 PRR23D2 CYP3A43 KEL SMAD9 COMMD1 ANGPT1 KLHL15 IGFBP3 SDK1 LRRCC1 MAN1A2 PRKCH SLC9A4 PAPPA2 FRMD4B RGPD2 APOBR NKTR HSFX2 TMEM79 TBX4 ZNF69 MBNL3 DPEP2 SMAD6 PGLYRP3 ANKRD63 SLC7A2 PRTG CD6 CDX2 HCRTR1 CACNA1D RDH10 MAP3K1 NPR3 TRIL DORIP1 ZNF665 ANKS1A DLX3 C1orf162 CABP4 GLTP PDCD4 VXN GNRH1 ASCL4 MCOLN3 CAPN6 BMP3 KIAA1217 SYT4 AMER2 DGKE ZNF91 ADGRG6 LOC102724197 ADAMTS18 FADS6 OLIG1 ITSN2 ARHGAP24 FGFBP1 SPIN2A SPRY2 BAMBI CYP3A7 NTS ERP27 MARK1 TBX15 FREM2 ZNF440 DDC ASPDH SPINK9 DNAH10 OLFML1 SLC5A10 EVX1 LOXHD1 MPP1 PKIB IL9R TBXT CASQ2 TACR3 NBPF9 DYNC1I1 CRTC3 CMTM1 ZNF44 TLCD4 PRKG1 SLC17A8 CSF2RA SLFN5 MTUS2 TASOR SEZ6L AKAP4 LCORL SYCP2L PCDHB15 COL25A1 MERTK UNC5C GUCY1A1 ACSL3 ZNF704 NIPA1 HOXB9 STOM TTC3 TRAM1L1 MNS1 ZNF556 NBPF3 RBM41 ADAMTS6 SFXN2 CRYGS NPNT AKR1D1 WIPF1 CCBE1 ZNF229 RGPD5 SWT1 MTERF2 ZFP14 CCR1 FSHR NBPF12 CCDC158 VAMP7 LRRC1 ZNF345 IFI16 HMSD RP1L1 TMEM229A SLFN11 ALG10B DSP KRT23 GOLGA8J SLC8A1 PCDHA2 MFSD2B SGCG XCR1 TLR7 CDC14B GOLGA8A WDR86 GPR85 HOXC4 C19orf18 EMP2 PNPLA1 TBX5 SMPX HOXB7 SMTNL2 PCDHGB3 CHMP4C BMP4 DMD LDLRAD4 ABCA8 KCTD12 LRRC4C AKAP9 RAB6D MAFB PCDHB5 CD226 RDH16 ZSCAN4 DLG2 CRACDL LMOD2 PSORS1C2 NEDD4 GOLGA8S TCF21 ITPR2 EPSTI1 PRKD1 NINL FAT2 TCEAL9 SSPN EIF4G3 NLRP2 ZNF277 RNASE1 XRN1 SAPCD1 SVEP1 MACIR GRHL2 CDHR4 GGTA1 ATRX ZNF354C PCDHB16 ATG4A STXBP5L TCAF1 KIF4B EEIG2 PTN C2CD4B DOCK4 TSHZ1 MED12L SGK3 SHD KLHL31 KCNH5 SLC38A1 TMPRSS13 ZNF583 LILRB1 GPR78 TNFSF15 NHLH2 TCIM ALK TFAP2B SYT5 TLCD4-RWDD3 IPMK BARX2 HECA PLPP6 FAM110D HOXA5 SULT1B1 TGM5 FLRT3 EDNRB KNL1 CNOT6L CLIP4 DNAI4 TMEM54 BCL2L2 EML6 RIOX2 FGF7 SGPP1 OPN1SW ZNF480 WNT6 ARL13B RASGRP1 LRP1B REL SBSPON ZNF491 HS6ST2 SLC12A2 PRRG4 HOXA10 UNC13C WDR93 ID1 SLC6A20 APLNR SGK2 ZC3H11B ZNF823 BANK1 SPDYE8 PPARA USF3 RASGEF1B UVSSA CDH12 KLHL32 GJD3 GRIN3A EXPH5 TP63 PLA2G2A HLA-DQB1 GPSM2 FAM20A FRA10AC1 TRPC5OS SYT7 TAS2R5 NPFFR2 ITGA9 RPL36A-HNRNPH2 IGFALS SOWAHC CPLANE1 ADCY10 PABPC3 SPARCL1 RASSF9 ALDH8A1 SOS2 CCDC73 SULT2A1 FAM184A STRC ACR SLC22A5 CYP2C8 CXXC4 CREG2 CX3CR1 NKAIN2 STARD8 BIVM EPB41L4A SYCP2 RHCE TMEM154 ISL1 PERM1 ERBB4 SPP2 PYURF MYH6 IZUMO2 HS6ST3 TBC1D8B LRCH1 LYPD6 BRCA2 MYO1A TANC2 KCNJ2 ID2 BTK MYH3 BOC FAM110B SLC15A1 GNGT1 PCDHA5 VSTM2A PLCB1 SAMD12 AXDND1 POM121L2 TMEM100 GOPC BAHCC1 RSPH10B2 UPK2 EPM2AIP1 SCUBE3 ZFC3H1 ABCG2 LCA5L ZNF519 CA6 DMRTC1B OR1F1 ELMOD1 MRC1 ZNF117 ETFBKMT ENPP6 HOXD13 EPN3 L3MBTL4 RELN EFHB PRR27 PTGR3 ARSH TRIM55 PKD2 SEMA6D FBXO43 ZNF879 SMIM31 CMPK2 CYSLTR2 PCDH20 MINDY2 ZNF546 ZNF197 CCR3 CCR6 CTXND1 TMEM139 SPIN4 ZNF438 GOLGA4 GOLGA6A ZNF711 SPATS1 TXNDC2 SPEF2 ENG PAK6 ZBTB33 GOLGB1 ZNF510 ADHFE1 NBPF8 SENP5 MORC4 SH3BP5 FOXI1 MTNR1A THNSL2 TMT1A SEMA3D PAQR8 PDE3A PIKFYVE ZFP2 IVNS1ABP CCDC198 EYA2 FZD6 VWC2 RNF141 MCTP2 TPH1 HLA-DRB1 SLC5A2 FOXP2 ENPEP TACR1 TEX22 CCDC146 GDF6 SPOPL CHN2 ZNF664 NKX3-2 PRRT4 CFAP47 TBC1D26 SLC5A11 SPAM1 SERPINB10 KIF27 ATP8B4 RPL17-C18orf32 RIPOR2 NABP1 PCDHB13 ZNF594 LRRC37A SPANXC EEA1 RGPD1 USP51 SLC16A13 SUCO LCN9 WLS C5AR1 MSGN1 C1QL2 CCL3L3 ZNF660 PRR23D1 HRC TG CSNK2A3 LDB3 GCNT3 NME8 LCP1 LRRC39 RNF217 MMP28 TAGAP NBPF15 URGCP-MRPS24 PIK3R1 POGLUT3 MYLK2 FAM89A CNTN4 RNF180 NBPF20 CTBS H1-7 WNT5B TUBB8B MINAR1 SLC26A2 DYNLT2 ZNF136 RLN2 LEKR1 ZNF780A AMY2B MSX1 MIMS2 RAPSN TMCC3 ZKSCAN1 GOLGA6L4 JRKL GOLGA6B KALRN MAP9 SPDYE9 CYRIA KCNJ3 FMR1 KATNAL2 BNC1 ARHGAP6 CEP295 CTSV STS ZCWPW2 PIK3C2G OR51T1 E2F2 GRIN2C OTOGL ANKMY2 COL19A1 KIF5B SOX7 ZDHHC21 RASEF CLDN10 PMP22 THSD7A CPNE1 GRHL1 RASSF8 HEY1 METTL24 FAM3D RAPGEF5 USP47 ZC3H12C CD300LG BLTP1 ADAM28 PCDH19 POTEI RAB40A ALB GOLGA6L10 NXPH2 FCAR GRK7 AMDHD1 APLF ZNF800 KCNJ5 RAG1 MEIS1 PSMD10 SCTR C18orf54 SLC46A3 PCDHB4 DMRT3 NRG4 CYP2B6 HAND1 GBP6 MYORG PURA CMA1 USP27X AMH GAS7 GLDN LPL P2RY1 TMEM26 ARSF TACC1 SLC36A4 GAS1 CATSPERG LRRC58 HOXC10 H4C2 FBXO48 GATA2 CIMIP2A PCDHA8 SMYD1 ST6GALNAC5 HYPK CBLN2 DNAH6 KCNJ12 PON1 SOFU1 PYHIN1 PPFIBP1 GOLGA8K IRX6 CAB39L SATB1 CA5B EBF2 TET2 TRMT9B CLIP1 CLCN5 STARD4 GJD2 DLX5 ZNF311 MYZAP LRTM3 AKR1C2 GLT6D1 HOXC8 HSPE1-MOB4 DNAJC5B CCDC192 RGPD3 SOWAHA PCDHB6 PIGX GCC2 DIO2 OPCML ZNF396 ELF5 CYSLTR1 NTRK2 PCDHB12 C2CD4A RLN1 WNT9B BTBD8 SLC7A11 UTS2R EHHADH RAB6C CNTN5 GCNA CHRFAM7A FREM1 C11orf65 ATP2B1 RAD9B UGT2B11 FLACC1 DST TBC1D9 SFMBT2 TEX13B ZNF843 PKDREJ SMARCA2 PCDHGA1 ENTPD4 RADX PLXNA2 GJB6 WNT16 TBX3 UBLCP1 ZNF14 PMFBP1 MAGEF1 CSMD1 DIO3 IKZF2 RASA1 CCDC186 PPM1L NIPSNAP3B PAQR6 IGFBP7 SLCO6A1 STON1-GTF2A1L CREG1 C1GALT1C1L HHIPL2 BOD1L1 TIPE3 ZNF441 C11orf52 TRPM1 ZNF492 TRIM38 SOCS2 PRDM6 PJVK TNN FAM133A SEC14L4 C5orf24 TMEM123 OR52A1 CLUL1 FAM90A1 DSEL EIF3CL APOF CDC42BPG REV3L COL6A6 ENTPD5 ITGAL AKR1C1 UVRAG MKX SVIP KLHDC1 NME1-NME2 ACP3 ZNF677 EFNA1 ARHGAP29 MYSM1 PRG2 FAT3 ZNF699 RIT2 MXRA5 TNFSF13B SH3KBP1 GOLGA8R TRPM6 DISP1 HOXB2 ACVR1C PRDM5 MPIG6B OR7D2 TFAP2E NFIA ANKRD30BL TRIML2 ZNF624 HAMP HOXC9 TRDN HCRTR2 SPDYE11 HLA-DRB5 MAGI3 DMRT1
